Gene lists read by software from the paper's tables and supplementary files (Rummagene). Names were converted to human gene symbols, whatever the organism studied; row order is not kept.

Genes (7): CD69, HAVCR2, LTBP2, MANSC4, NRP2, SMAD1, TSPAN1
Column: iovs-67-2-21_s002.xlsx-Sheet18-Table_S18_The_Mediation_Effect

Genes (1633): A4GALT, AAGAB, ABO, ACACB, ACBD7, ACE, ACHE, ACP1, ACP2, ACP5, ACP6, ACTN2, ACY1, ACYP2, ADA2, ADAM15, ADAM19, ADAM23, ADAMTS13, ADAMTS5, ADAMTS6, ADAMTSL1, ADGRE2, ADGRE5, ADGRF1, ADGRF5, ADGRG2, ADH5, ADH7, ADIPOQ, ADM, AFM, AFP, AGA, AGER, AGRP, AGT, AHSA1, AHSG, AIF1, AIMP1, AIP, AKR1A1, AKR1B1, AKR7A2, AKT1, AKT2, ALDH1A3, ALKAL2, ALOX15B, ALPG, ALPI, ALPL, AMELX, AMH, AMIGO2, AMY1A, AMY2B, ANAPC10, ANG, ANGPT1, ANGPTL1, ANGPTL3, ANGPTL4, ANGPTL7, ANK2, ANKRD27, ANP32B, ANTXR1, ANXA6, AOC1, AP4M1, APAF1, APBB1, APBB3, APCS, APLN, APLP2, APMAP, APOA1, APOA5, APOB, APOC3, APOE, APOH, APOL1, APOM, APP, AREG, ARF6, ARFGAP1, ARFIP2, ARHGAP30, ARHGEF2, ARHGEF7, ARK2C, ARL1, ARL11, ARL2, ARL3, ARPC3, ARRB1, ARSA, ARSB, ART3, ART4, ASAH2, ASAP2, ASCC1, ASGR2, ASH2L, ASIP, ASPH, ASPN, ASPRV1, ATF6, ATP13A1, ATP1A1, ATP1B2, ATP2A3, ATP4B, ATRAID, AXIN2, AXL, AZGP1, AZU1, B2M, B3GALT2, B3GNT2, B3GNT8, B4GALT1, B4GALT2, B4GALT3, B4GALT6, B4GALT7, B4GAT1, BACH1, BAG4, BAGE3, BAMBI, BCAN, BCHE, BCL2L1, BCL2L10, BCL2L2, BDNF, BET1L, BGLAP, BGN, BIN1, BIRC2, BLVRA, BMP7, BOC, BPI, BPIFA2, BPIFB1, BPNT2, BRD2, BRPF1, BST1, BST2, BTD, BTNL8, BTNL9, C11orf87, C17orf78, C1QBP, C1QC, C1QL1, C1QTNF1, C1QTNF5, C1QTNF9, C1RL, C1S, C1orf56, C2, C2orf66, C3, C3orf18, C4BPA, C6orf58, C7, C8G, C9, CA1, CA10, CA3, CA4, CA6, CACNA2D3, CALB1, CALCA, CALCOCO2, CAMK1, CAMKK1, CAMP, CANX, CAP1, CAPG, CAPN2, CARTPT, CASP2, CAST, CAT, CBLN1, CBLN4, CBR3, CBX5, CCDC126, CCK, CCL1, CCL11, CCL13, CCL14, CCL15, CCL16, CCL17, CCL2, CCL20, CCL21, CCL22, CCL23, CCL25, CCL27, CCL28, CCL4L1, CCL5, CCL7, CCL8, CCN2, CCN4, CCN5, CCN6, CCNC, CD109, CD163, CD177, CD200, CD200R1, CD209, CD27, CD276, CD300A, CD300C, CD300E, CD33, CD34, CD36, CD3G, CD40, CD48, CD5, CD63, CD7, CD72, CD74, CD84, CD8A, CD8B, CDC25B, CDC42BPA, CDCP1, CDH11, CDH12, CDH15, CDH3, CDH5, CDH7, CDHR1, CDHR3, CDKN2B, CDKN3, CDNF, CDON, CDSN, CEACAM1, CEL, CELA1, CEMIP2, CEND1, CEP57, CETN2, CETP, CFB, CFC1, CFD, CFH, CFHR1, CFHR4, CFHR5, CFL1, CFP, CGREF1, CHD7, CHGA, CHI3L1, CHI3L2, CHIC2, CHIT1, CHKB, CHL1, CHRD, CHRDL1, CHRDL2, CHST11, CHST15, CHST2, CHST9, CKAP2, CKM, CLC, CLEC11A, CLEC12A, CLEC12B, CLEC1B, CLEC4A, CLEC4C, CLGN, CLIC5, CLK2, CLN5, CLPB, CLPS, CLPSL1, CLTC, CMPK1, CNDP1, CNDP2, CNEP1R1, CNTFR, CNTN1, CNTN2, CNTN4, CNTNAP2, COCH, COG8, COL15A1, COL18A1, COL1A1, COL25A1, COL26A1, COL6A1, COLEC11, COLEC12, COLGALT1, COMP, COPS2, COPS7B, COTL1, COX4I2, COX8A, COXFA4L3, CPA4, CPB1, CPB2, CPE, CPM, CPN2, CPNE1, CPQ, CPT1B, CPXM1, CPZ, CRABP1, CRAT, CREB3L4, CREBBP, CREG1, CRELD1, CRH, CRHBP, CRIM1, CRIPTO, CRISP2, CRISPLD2, CRP, CRTAC1, CRTAM, CRYAA, CRYBB2, CRYZ, CSF1R, CSF2RB, CSGALNACT2, CSK, CSMD1, CST1, CST2, CST3, CST4, CST5, CST6, CST7, CST8, CTAG1A, CTF1, CTNNB1, CTRB1, CTRB2, CTRL, CTSA, CTSB, CTSC, CTSD, CTSF, CTSH, CTSL, CTSO, CTSS, CTSZ, CTXN3, CUEDC2, CUZD1, CX3CL1, CXADR, CXCL1, CXCL11, CXCL12, CXCL16, CXCL5, CXCL6, CXCL8, CXCL9, CYTL1, DBNL, DCBLD2, DCN, DCUN1D5, DDR1, DDX46, DEAF1, DEFA1, DEFA5, DEFB1, DEFB113, DEFB119, DEFB121, DEFB131A, DEFB4A, DEPP1, DES, DHFR, DIABLO, DIXDC1, DKK1, DKK2, DKK3, DKK4, DLL3, DMKN, DNAJB11, DNAJB12, DNAJB2, DNAJB9, DNAJC10, DNAJC4, DNER, DPEP1, DPEP2, DPP7, DPT, DPYSL2, DRGX, DSC1, DSG1, DTX1, DUSP26, DUSP4, DYNAP, EBI3, ECE1, ECH1, ECI2, ECM1, ECRG4, EDAR, EDIL3, EDN1, EDN2, EEF2K, EFCAB14, EFNB2, EGF, EHBP1, EHD4, EHMT2, EIF1AX, EIF4EBP2, ELANE, ELF5, ELL2, EMC1, EMC4, EMILIN3, ENDOU, ENG, ENOX1, ENPP5, ENPP7, ENTPD1, ENTPD3, ENTPD5, ENTPD6, ENTREP1, EPHA1, EPHA7, EPHB2, EPHB6, EPO, ERAP1, ERAP2, ERO1A, ERP29, ERP44, ESAM, ESD, ETHE1, ETNK1, EVA1C, EVI2B, EVL, EXOSC1, EZR, F10, F11, F13B, F5, F7, F9, FAH, FAM151A, FAM163A, FAM171A2, FAM171B, FAM174A, FAM174B, FAM177A1, FAM20A, FAM20B, FAM241A, FAM3B, FAM3D, FAP, FARS2, FAS, FASLG, FBLN1, FBN3, FBP2, FCAR, FCER1A, FCER2, FCGR2A, FCGR2B, FCGR3B, FCN2, FCN3, FCRL1, FCRL3, FETUB, FGF19, FGF20, FGF7, FGFBP3, FGFR3, FGFRL1, FGG, FGL1, FHIT, FJX1, FKBP2, FKBP6, FKBP7, FLNA, FLRT1, FLRT2, FLRT3, FLT1, FLT4, FMOD, FMR1, FN1, FOLH1, FOXJ2, FOXO3, FRK, FRS2, FRZB, FSTL1, FTCD, FTMT, FUT2, FUT3, FUT5, FUT8, FUT9, FXYD4, FZD10, GAA, GABARAPL1, GAL3ST1, GAL3ST2, GALK1, GALNT10, GALNT16, GALNT3, GALNT7, GBP6, GC, GCKR, GCNT4, GCSH, GDF15, GDF5, GDF9, GDI2, GEM, GFRA1, GFRA2, GFRAL, GGH, GIP, GJA1, GKN2, GLCE, GLRX2, GLT8D1, GLTPD2, GNAI3, GNLY, GNMT, GNPNAT1, GNRH1, GNS, GOLM1, GOLM2, GOT1, GP1BA, GP5, GP6, GPC3, GPC5, GPC6, GPCPD1, GPD1L, GPNMB, GPR135, GPR142, GPX7, GRAMD1C, GRAP2, GRB7, GREM2, GRID2, GRN, GRP, GSKIP, GSN, GSTM3, GSTO1, GSTP1, GXYLT1, GZMA, GZMB, GZMK, H1-2, H2AC25, H2BC21, H6PD, HAAO, HAPLN4, HAT1, HAVCR1, HAVCR2, HBD, HBE1, HBEGF, HBQ1, HBZ, HCAR2, HDAC8, HDHD2, HDLBP, HERC5, HEXB, HGF, HGFAC, HHIP, HIBCH, HIF1A, HIKESHI, HJV, HLA-DRB3, HMGB3, HMGN1, HMOX2, HNRNPH1, HNRNPM, HP, HPGD, HPGDS, HPSE, HPX, HRC, HRG, HS3ST1, HS3ST3B1, HS3ST5, HS6ST1, HS6ST2, HSD17B14, HSD17B7, HSP90B1, HSPA1L, HSPB1, HTATIP2, HTN1, HTN3, HTR6, HTR7, IAPP, ICAM1, ICAM2, ICAM4, ICAM5, ICOS, ICOSLG, IDS, IDUA, IFIT2, IFNA7, IFNAR1, IFNB1, IFNGR1, IFNLR1, IGDCC4, IGF1, IGF2R, IGFBP3, IGFBP5, IGFBP7, IGFBPL1, IGFL1, IGFL3, IGFL4, IGFLR1, IGLL1, IL10RA, IL11RA, IL12B, IL13RA1, IL15, IL15RA, IL16, IL17RA, IL18R1, IL18RAP, IL19, IL1R1, IL1RAP, IL21, IL22, IL22RA1, IL22RA2, IL23R, IL25, IL27RA, IL2RB, IL31, IL32, IL33R, IL34, IL36A, IL37, IL3RA, IL5, IL5RA, IL6R, IL7, ILF2, INHBA, INHBB, INPP5E, INSL6, INSR, IRF1, IRF6, IRF9, ISG15, ITGA5, ITGB6, ITIH1, ITIH2, ITIH3, ITIH4, ITIH5, JAK2, JAKMIP3, JAM3, JAML, JCHAIN, KAT6A, KAZALD1, KCNE2, KCNE5, KCNIP1, KCTD5, KDR, KERA, KIAA0040, KIAA0319L, KIAA1549L, KIAA2013, KIF3A, KIN, KIR2DL2, KIR2DL5A, KIR3DL3, KIR3DS1, KISS1, KIT, KITLG, KLHL13, KLK1, KLK10, KLK11, KLK12, KLK13, KLK14, KLK6, KLK7, KLK9, KLKB1, KLRC3, KLRG1, KMT2C, KMT2D, KMT5C, KNG1, KPNA2, KREMEN2, KRT23, KRT5, KRT7, KYNU, LAG3, LAMC2, LAMTOR3, LANCL1, LARGE1, LAYN, LBP, LCN10, LCP1, LCT, LDLRAD4, LEAP2, LECT2, LEPR, LETMD1, LGALS3, LGALS3BP, LGALS7, LGALS8, LGMN, LHB, LHCGR, LIFR, LILRA3, LILRA4, LILRA5, LILRA6, LILRB1, LILRB2, LILRB4, LILRB5, LINGO1, LIPN, LMAN2, LMAN2L, LOC102724197, LPCAT2, LPO, LRIG3, LRIT2, LRIT3, LRP1, LRP11, LRP1B, LRP8, LRPAP1, LRPPRC, LRRC15, LRRC19, LRRC25, LRRK2, LRRN1, LSAMP, LST1, LTBP4, LTBR, LUM, LY6G6C, LYN, LYPD3, LYPLAL1, LYVE1, M6PR, MACO1, MADCAM1, MAGEA3, MAN1A2, MAN1B1, MAN1C1, MAN2B2, MANBA, MANEA, MANF, MANSC4, MAP2K2, MAP2K3, MAP2K4, MAPKAPK5, MASP1, MATN3, MATN4, MAVS, MBD1, MBD4, MBL2, MCEMP1, MCF2L, MCFD2, MCL1, MCTS1, MDH1, MDK, MED1, MET, METTL1, METTL24, MFAP2, MFGE8, MFN1, MGA, MGAT2, MGAT4B, MGP, MIA, MICA, MICALL2, MICB, MICOS10, MID2, MIF, MILR1, MIMS1, MINAR1, MINPP1, MLEC, MLN, MMP1, MMP10, MMP12, MMP13, MMP19, MMP3, MMP7, MMP8, MMP9, MMRN2, MNX1, MOCS3, MPIG6B, MPO, MPZ, MPZL2, MRC1, MRC2, MRM3, MRPL32, MRPL33, MRPL58, MSMB, MSMP, MSN, MSRA, MST1, MST1R, MTAP, MTIF3, MTPAP, MUC1, MUC15, MUL1, MUSK, MVK, MXRA7, MYC, MYOM3, MYZAP, NAAA, NAALAD2, NAB2, NAGK, NAGPA, NAP1L2, NCAM1, NCAM2, NCF2, NCMAP, NCR1, NCR2, NCR3, NDE1, NDRG4, NDST1, NDUFB11, NDUFB4, NDUFB8, NDUFS4, NEGR1, NELL1, NEO1, NEURL4, NFASC, NFKB1, NID1, NID2, NLGN3, NLGN4X, NMB, NME2, NMRAL1, NOG, NOTCH2, NPC2, NPFF, NPIPB3, NPNT, NPPB, NPS, NPTX1, NPTX2, NPW, NQO2, NR1D2, NR1H2, NR3C2, NRBP1, NRG4, NRP1, NRXN3, NSF, NSG2, NT5C, NTM, NTN1, NTN4, NTNG1, NTRK3, NUDC, NUDT9, NXPH1, NXPH2, OAF, OAS1, OBP2B, OLA1, OLFM1, OLFM2, OLFM3, OLFML3, OLR1, OSCAR, OSM, OTOF, OTUD5, OXT, P4HB, PA2G4, PACSIN1, PAM, PAPLN, PAPPA, PAPSS1, PARP11, PCDH10, PCDH15, PCDH9, PCDHA4, PCDHAC1, PCDHB10, PCDHB14, PCDHB4, PCDHGA1, PCDHGB4, PCDHGC3, PCOLCE2, PCSK1, PCSK7, PCSK9, PCYOX1, PDCD1LG2, PDE11A, PDE5A, PDGFA, PDGFB, PDGFD, PDGFRA, PDGFRB, PDGFRL, PDIA3, PDIA4, PDIA5, PDIA6, PDILT, PDK1, PDK2, PEBP1, PELO, PENK, PEX39, PF4V1, PFKFB3, PFN2, PGF, PGK1, PGLYRP1, PGLYRP2, PGRMC2, PI3, PIGR, PIK3C2A, PIK3CG, PILRA, PIP, PIR, PKD2, PKDCC, PKLR, PKN1, PLA2G10, PLA2G12B, PLA2G2A, PLA2G5, PLA2G7, PLA2R1, PLAU, PLAUR, PLBD1, PLCG1, PLG, PLOD3, PLXDC1, PLXDC2, PLXNB2, PLXNC1, PMEL, PMEPA1, PNKP, PNLIPRP1, PNLIPRP2, PNP, PNPLA2, POFUT1, POFUT2, POFUT3, POGLUT1, POGLUT3, POLM, POLR1C, POMC, POMGNT1, POMGNT2, POSTN, PPA1, PPARA, PPBP, PPIA, PPIL1, PPIL2, PPP1R3B, PPP2R5A, PPT1, PPY, PRB4, PRCP, PRDM1, PRDX1, PRDX3, PRELP, PREP, PRG2, PRG3, PRH2, PROC, PROK2, PRPF6, PRRG1, PRSS1, PRSS2, PRSS22, PRSS57, PRSS8, PRTN3, PSAP, PSAPL1, PSD, PSD2, PSG2, PSG3, PSG4, PSG5, PSG6, PSG9, PSMA1, PSMB1, PSMD11, PSMD9, PSME1, PTGDS, PTGFRN, PTGR1, PTHLH, PTK7, PTN, PTPN1, PTPN4, PTPN9, PTPRH, PTPRJ, PTPRN2, PTPRR, PUF60, PXDN, PYY, QPCT, QPCTL, QSOX2, RAB14, RAB17, RAB26, RAB5C, RAB6B, RABEPK, RACGAP1, RAD51, RAET1L, RAG1, RAP1GDS1, RARRES1, RARRES2, RBBP9, RBL2, RBM19, RBP7, RDH16, RECQL, REG1A, REG3G, REG4, RELB, REPIN1, RET, RETN, RFFL, RFXAP, RGMA, RGS8, RHOD, RHOG, RIC3, RIPK2, RLBP1, RLN1, RLN2, RMDN1, RNASE1, RNASE3, RNASE6, RNF13, RNF146, RNF43, RNPC3, RNPEP, ROBO1, ROBO4, ROCK2, ROR1, RPIA, RPL30, RPN1, RPRD1A, RPS10, RRM1, RRM2B, RSPO3, RSPO4, RTF1, RTN4, RTN4R, RXFP1, S100A13, S100A4, S100A5, S100A6, S100A7, SAA1, SAT1, SAXO6, SCARA5, SCARF1, SCARF2, SCG3, SCGB1A1, SCGB1C2, SCGB3A1, SCIN, SCMH1, SCO1, SCP2D1, SCUBE1, SEC11C, SECTM1, SEL1L2, SELE, SELENOS, SELL, SELP, SELPLG, SEMA3A, SEMA3E, SEMA3G, SEMA4C, SEMA4D, SEMA4F, SEMA5A, SEMA6A, SEMA6B, SEMG1, SEPTIN10, SERPINA1, SERPINA10, SERPINA11, SERPINA12, SERPINA4, SERPINA5, SERPINB1, SERPIND1, SERPINE1, SERPINE2, SERPINF1, SERPINF2, SERPING1, SET, SF3B4, SFRP1, SFRP2, SFRP4, SFTPB, SFTPC, SFXN5, SH2D1A, SHANK3, SHBG, SHISA2, SHISA3, SHISAL2B, SIAE, SIGIRR, SIGLEC10, SIGLEC11, SIGLEC12, SIGLEC14, SIGLEC6, SIGLEC7, SIGLEC8, SIGLEC9, SIRPA, SIRPB1, SIRT2, SIRT5, SKIL, SLAMF7, SLC14A2, SLC35G2, SLC3A1, SLC3A2, SLC5A5, SLC5A8, SLC6A14, SLC9B2, SLITRK1, SLPI, SMAD3, SMIM10, SMIM13, SMIM9, SMOC1, SMPD1, SMPDL3A, SMR3A, SNCA, SNRPF, SNU13, SNX7, SOCS3, SOD2, SOD3, SOST, SPACA3, SPACA7, SPARCL1, SPATA20, SPEF1, SPHK2, SPINK1, SPINK14, SPINK2, SPINK5, SPINK6, SPINK9, SPINT1, SPINT2, SPINT3, SPOCK3, SPP1, SPRN, SPSB1, SPTLC2, SRI, SRL, SSRP1, ST14, ST3GAL6, ST6GALNAC2, ST6GALNAC6, ST8SIA2, STAR, STAT3, STIM1, STIP1, STK17B, STOM, STOML2, STOX1, STX1A, STX1B, STX2, STX3, STX6, STX7, SULF2, SULT1B1, SULT1E1, SULT4A1, SUMF1, SUN5, SURF1, SUSD2, SVEP1, SWAP70, SYNCRIP, SYT11, SYT17, TAC3, TACSTD2, TAFA3, TAGLN2, TAPBP, TAPBPL, TARBP2, TAX1BP1, TAX1BP3, TBCA, TBCE, TBX3, TCN1, TCN2, TCP11, TDO2, TEC, TEK, TENM3, TEPSIN, TF, TFF1, TFF3, TFPI, TFPI2, TFRC, TGFB1, TGFB3, TGM1, TGM3, THBS1, THBS2, THOC1, THPO, THSD1, THSD7A, TIE1, TIGAR, TIMP3, TIMP4, TMCC3, TMED10, TMEM106A, TMEM119, TMEM132A, TMEM132B, TMEM132C, TMEM132D, TMEM185A, TMEM190, TMEM230, TMEM237, TMEM38B, TMEM52B, TMEM59L, TMEM87B, TMEM9, TMOD3, TMPRSS6, TMX3, TNC, TNFAIP6, TNFAIP8, TNFRSF10B, TNFRSF11B, TNFRSF12A, TNFRSF13B, TNFRSF1B, TNFRSF6B, TNFRSF8, TNFSF11, TNFSF12, TNS2, TNXB, TOM1L1, TOMM20L, TOR1AIP1, TP53, TP53I11, TP53I13, TPI1, TPM2, TPM3, TPMT, TPSB2, TPST1, TPST2, TPT1, TRABD2A, TRADD, TRAT1, TREM1, TREM2, TREML1, TREML2, TREML4, TRIL, TSNARE1, TST, TXNDC11, TXNDC12, TXNDC15, TXNDC5, TXNIP, TYK2, TYMP, TYRO3, U2AF2, UBA2, UBASH3B, UBC, UBE2G2, UBTD2, UCHL1, UFC1, UFM1, ULBP1, ULBP2, ULK3, UMOD, UPK3BL1, UQCC3, UROS, USP21, USP25, UTS2, UXS1, VARS1, VCAM1, VCY, VDR, VEGFA, VEGFC, VIT, VNN2, VPS29, VSIG2, VSNL1, VTN, VWA1, VWA2, VWC2, WDR1, WFDC1, WFDC13, WFIKKN1, WFIKKN2, WIF1, WNT3A, WNT5A, XG, XPNPEP1, XXYLT1, YWHAE, YWHAQ, ZAP70, ZFYVE27, ZG16B, ZHX3, ZNF10, ZNF276, ZNF334, ZNF843, ZNRF4, ZP4, ZPBP
Column: iovs-67-2-21_s002.xlsx-Sheet20-Unnamed_13; iovs-67-2-21_s002.xlsx-Sheet20-Unnamed_19; iovs-67-2-21_s002.xlsx-Sheet25-Unnamed_13; iovs-67-2-21_s002.xlsx-Sheet25-Unnamed_19; iovs-67-2-21_s002.xlsx-Sheet30-Unnamed_13; and 3 more

Genes (1300): A1BG, A4GALT, AARS1, ABHD10, ABLIM3, ABO, ACAA1, ACADM, ACAN, ACAT1, ACBD6, ACE, ACOT13, ACP1, ACP3, ACP5, ACP6, ACTN1, ACVRL1, ACY1, ACYP2, ADA2, ADAM23, ADAMTS13, ADAMTS5, ADGRE2, ADGRF5, ADH1A, ADH4, ADH5, ADH6, ADH7, ADIPOQ, ADK, ADSL, ADSS1, AFM, AFP, AGER, AGRP, AGT, AHSG, AIF1, AIF1L, AK1, AKR1A1, AKR1B1, AKR1C4, AKR7A2, AKR7A3, ALAD, ALCAM, ALDOC, ALKBH3, ALPG, ALPP, AMBP, AMY1A, AMY2A, AMY2B, ANG, ANGPT1, ANGPT2, ANGPTL1, ANGPTL3, ANGPTL4, ANPEP, ANTXR2, ANXA1, ANXA11, ANXA2, ANXA4, ANXA7, AOC1, AP1G2, AP2A2, APCS, APEX1, APLP1, APLP2, APMAP, APOA4, APOA5, APOBEC3G, APOC1, APOE, APOF, APOH, APOL1, APOL3, APOM, APRT, ARF4, ARFIP1, ARHGAP1, ARHGAP45, ARHGDIB, ARL3, ARRB1, ARSB, ARSK, ART3, ART4, AS3MT, ASAH2, ASF1A, ASGR1, ASL, ASPH, ASPN, ATF6B, ATOX1, ATRN, ATXN3, B3GAT3, B3GNT2, B3GNT8, B4GALT1, B4GALT2, B4GALT6, B4GALT7, BCAM, BCAN, BCAT2, BCHE, BDH2, BDNF, BIN1, BLVRA, BLVRB, BMP1, BMP10, BMP7, BMPER, BOC, BOLA1, BOLA3, BPGM, BPHL, BPI, BPNT2, BST1, BTD, BTN3A3, C11orf68, C1QC, C1QL1, C1QTNF3, C1QTNF5, C1QTNF9, C1S, C2, C3, C4BPA, C5, C6, C7, C9, CA1, CA10, CA11, CA13, CA6, CACNA2D3, CACYBP, CADM1, CADM2, CALCB, CALCOCO2, CAMK2D, CAPG, CAPN2, CAPZA1, CARS1, CASP3, CAT, CBL, CBLN1, CBLN4, CBR1, CBR3, CCDC126, CCDC134, CCDC50, CCL11, CCL14, CCL15, CCL16, CCL17, CCL18, CCL21, CCL23, CCL25, CCL3, CCL3L1, CCL5, CCL7, CCL8, CCM2, CCN4, CCNH, CCT5, CD109, CD14, CD177, CD200, CD200R1, CD209, CD244, CD300A, CD300C, CD33, CD4, CD46, CD48, CD55, CD58, CD59, CD5L, CD68, CD72, CD8A, CDCP1, CDH17, CDHR5, CDNF, CDON, CEACAM8, CEL, CELA2A, CERT1, CES1, CFB, CFD, CFH, CFHR1, CFHR2, CFHR4, CFHR5, CHAD, CHGA, CHGB, CHI3L1, CHI3L2, CHIT1, CHKB, CHL1, CHMP2A, CHMP2B, CHRDL2, CHST1, CHST11, CHST12, CHST4, CHST9, CILP2, CKMT1A, CLEC11A, CLEC12A, CLEC1B, CLEC3B, CLEC4G, CLIC1, CLIC4, CLIC5, CLINT1, CLMP, CLN5, CLPS, CLSTN1, CLSTN2, CMPK1, CNDP1, CNN1, CNPY3, CNRIP1, CNTFR, CNTN1, CNTN2, CNTN4, CNTN5, CNTNAP2, COCH, COL10A1, COL11A2, COL15A1, COL18A1, COL2A1, COL6A1, COL6A2, COL6A3, COL9A1, COLEC10, COLEC12, COLGALT1, COMP, CP, CPA4, CPB1, CPM, CPN2, CPNE1, CPOX, CPQ, CPXM1, CPZ, CR1, CR2, CRADD, CRAT, CREB3L4, CRELD1, CRHBP, CRIPTO, CRISP2, CRISPLD2, CRKL, CRLF1, CRP, CRTAC1, CRTAM, CRYBB1, CRYZ, CSF1R, CSK, CST1, CST2, CST3, CST4, CST5, CST6, CST7, CTRB1, CTRB2, CTSB, CTSF, CTSH, CTSO, CTSS, CTSV, CTSZ, CX3CL1, CXCL1, CXCL12, CXCL2, CXCL6, CXCL9, CYB5R2, DAPK2, DAPP1, DARS2, DBI, DCLK1, DCN, DDAH1, DDOST, DDX19A, DDX19B, DECR1, DEF6, DEFB1, DKK1, DKK2, DKK3, DKKL1, DLK2, DLL1, DLL4, DNAJA4, DNAJB11, DNAJB4, DNAJC30, DNER, DNPH1, DOK2, DPEP2, DPT, DPY30, DSC2, DSC3, DSCAM, DSG2, DTD1, DTD2, DTYMK, DUSP28, DUT, DYNLL2, EBI3, ECH1, ECI1, ECI2, ECM1, EDAR, EDDM3A, EDIL3, EFEMP1, EFHD1, EFNA3, EFNA4, EFNA5, EFNB2, EGF, EGFR, EIF1AD, EIF2B1, EIF4B, ELANE, EMILIN3, ENG, ENGASE, ENO2, ENPEP, ENPP2, ENPP5, ENPP7, ENTPD1, ENTPD5, EPB41, EPHA1, EPHA10, EPHA4, EPHA5, EPHB1, EPHB2, EPHB6, ERAP1, ERAP2, ERBB3, ERLEC1, ESAM, ESD, EVL, F10, F11, F13B, F2, F5, F7, FABP1, FABP2, FABP4, FAH, FAHD1, FAIM, FAM151A, FAM171B, FAM177A1, FAM20A, FAM20B, FAM234B, FAM3B, FAM3D, FAP, FAS, FBLN1, FBLN5, FBP1, FCER2, FCGR2A, FCGR2B, FCGR3A, FCGR3B, FCMR, FCN1, FCN2, FCRL3, FCRL4, FCRL6, FCRLB, FER, FETUB, FGF2, FGF7, FGFBP1, FGFBP3, FGFR1, FGFR3, FGG, FGL1, FIS1, FJX1, FKBP1B, FKBP2, FKBP4, FKBP7, FLII, FLRT2, FLRT3, FLT4, FOLH1, FOLR2, FOLR3, FREM2, FRZB, FSTL4, FUT3, FUT5, FUT8, FYN, G3BP1, GAA, GABARAPL2, GALK1, GALNT13, GALNT16, GALNT3, GAS6, GBP1, GC, GCA, GCDH, GDF15, GDI2, GFRA1, GFRA2, GFRAL, GGA1, GGH, GHR, GKN2, GLIPR1, GLIPR2, GLO1, GLRX, GLRX2, GLRX3, GLTPD2, GLUL, GM2A, GMFG, GMPR, GMPR2, GNGT2, GNLY, GNMT, GNPNAT1, GNPTG, GNRH2, GOLM1, GP1BA, GP5, GP6, GPC1, GPC5, GPD1, GPNMB, GPT, GPX1, GRAMD1C, GREM1, GREM2, GRHPR, GRN, GSK3A, GSN, GSR, GSTA1, GSTM1, GSTM3, GSTM4, GSTO1, GSTP1, GSTZ1, GUCA2B, GUK1, GUSB, GXYLT1, GZMA, H6PD, HADH, HAGH, HAPLN4, HARS1, HAVCR1, HAVCR2, HBEGF, HBZ, HDAC2, HDGF, HDGFL3, HDHD2, HEBP1, HEXB, HEXIM1, HGFAC, HHIP, HIBCH, HINT1, HK3, HLA-DQA2, HMBS, HP, HPCAL1, HPGDS, HRG, HS3ST3A1, HS3ST3B1, HS6ST3, HSD17B14, HSP90B1, HSPA1A, HSPB1, HSPG2, HSPH1, HTATIP2, HTN3, HTRA1, HYAL1, ICAM1, ICAM5, IDH1, IDI1, IDI2, IDUA, IFNAR1, IFNL3, IFNLR1, IGDCC4, IGF1R, IGF2R, IGFALS, IGFBP2, IGFBP3, IGFBP6, IGFBP7, IGFLR1, IGLL1, IGLON5, IGSF3, IGSF8, IL10RB, IL11RA, IL12B, IL12RB1, IL15RA, IL16, IL17B, IL17RA, IL18R1, IL18RAP, IL1R1, IL1R2, IL1RAP, IL1RN, IL22RA2, IL23R, IL27RA, IL2RA, IL2RB, IL33R, IL5RA, IL6R, IL6ST, IL9, IMPA1, INHBA, INHBB, INHBC, INPP5B, INSR, IRAG1, IRF3, ISG15, ISLR2, ISOC1, ITGA2, ITIH1, ITIH2, ITIH3, ITIH4, ITIH5, ITLN1, ITPA, IVD, JAG1, KDR, KIAA1549L, KIFBP, KIR2DL3, KIR2DL4, KIRREL2, KL, KLB, KLC1, KLK10, KLK11, KLK13, KLK14, KLK15, KLK7, KLK8, KNG1, KPNA6, KREMEN1, KRT1, KRT5, KYNU, LAMC2, LANCL2, LAP3, LAYN, LBP, LCN1, LCP1, LCT, LDLRAP1, LEAP2, LECT2, LEFTY2, LEPR, LGALS3, LGALS3BP, LGALS4, LGALS9, LGALSL, LGMN, LGR4, LGR5, LHB, LIFR, LILRA2, LILRA4, LILRA6, LILRB1, LILRB2, LILRB3, LILRB5, LIN7B, LINGO1, LINGO3, LIPN, LMAN2L, LOXL3, LPO, LRIG1, LRIG3, LRP10, LRP11, LRP8, LRPAP1, LRRC15, LRRC32, LRRTM2, LTA4H, LTBP4, LUM, LY75, LY9, LYN, LYPD3, LYVE1, MAN1A2, MANBA, MANEA, MANF, MANSC1, MANSC4, MAP2K1, MAPK13, MAPK3, MAPKAPK2, MAPRE1, MASP1, MATN2, MATN3, MATN4, MAX, MCL1, MDGA1, MDGA2, MDH2, MDK, MESD, MET, METTL24, MFAP2, MFAP4, MFGE8, MFNG, MGAT4B, MGAT4C, MGP, MIA, MICA, MICB, MINPP1, MLN, MMAB, MMP1, MMP10, MMP12, MMP19, MMP7, MMP8, MPO, MRC1, MRC2, MSMB, MSR1, MST1, MTHFD1, MTHFS, MTRF1L, MUC16, MX1, MXRA7, MYBPC1, MYOC, MYOM2, NAAA, NADK, NAGK, NAGLU, NAGPA, NANS, NAP1L4, NAPA, NAXE, NBL1, NCAM1, NCAM2, NCAN, NCF1, NCK2, NCR1, NCR3, NDST1, NECTIN2, NEGR1, NEK7, NELL1, NEO1, NFASC, NFU1, NLGN1, NMB, NME2, NME4, NMI, NMRAL1, NMT2, NOG, NOTCH1, NOTCH3, NOTUM, NPDC1, NPL, NPNT, NPPB, NPTX1, NPTX2, NPTXR, NPW, NQO1, NQO2, NRP1, NRP2, NSFL1C, NT5C, NT5C2, NT5M, NTF3, NTM, NTN1, NTN4, NTNG1, NTRK3, NUCB1, NUDCD3, NUDT12, NUDT2, NUDT5, NUDT9, OAF, OGN, OLA1, OLFM1, OLFM2, OMD, OMG, OPRPN, OVCA2, OXT, PAK4, PAM, PARK7, PCBD1, PCDH10, PCDH9, PCOLCE2, PCSK7, PCSK9, PCYOX1, PDAP1, PDCD1LG2, PDCD5, PDCD6, PDCD6IP, PDE5A, PDGFD, PDGFRA, PDGFRB, PDGFRL, PDHX, PDIA3, PDIA5, PDLIM4, PDXK, PEAR1, PEBP1, PENK, PF4, PFKM, PGAM2, PGD, PGLS, PGLYRP1, PGLYRP2, PGLYRP3, PGM1, PGP, PI3, PIANP, PIGR, PIP, PIP4K2A, PKDCC, PLA2G12B, PLA2G2A, PLA2G7, PLA2R1, PLAT, PLAU, PLAUR, PLCG2, PLEK, PLEKHA7, PLG, PLOD2, PLTP, PLXNA1, PLXNA4, PLXNB2, PLXNC1, PLXND1, PMEL, PMM2, PNKP, PNLIPRP1, PNLIPRP2, PNP, POFUT1, POFUT3, POGLUT1, POGLUT3, POR, POSTN, PPA1, PPCS, PPFIA1, PPIA, PPID, PPIE, PPIF, PPIH, PPIL1, PPM1A, PPME1, PPP1R1A, PPP2R5A, PPT1, PRCP, PRDX1, PRDX6, PREP, PRKCA, PRKCSH, PROS1, PRPSAP1, PRPSAP2, PRSS1, PRSS2, PRSS22, PRSS27, PRSS3, PRSS8, PRTN3, PRXL2A, PSAP, PSAPL1, PSG3, PSG5, PSG7, PSG9, PSMB1, PSMB4, PSME2, PTGFRN, PTGR1, PTGR3, PTK7, PTN, PTPRJ, PTPRU, PXDN, PYGL, PYY, QDPR, QPCT, QPCTL, QSOX2, RAB5A, RAB6B, RAC1, RAD23B, RARRES1, RARRES2, RBM17, RBP1, RBP4, RBP7, RDX, RECQL, REG1A, REG1B, REG3A, REG3G, REG4, RELT, REN, RETN, REXO2, RGMA, RGMB, RIDA, RIPK2, RMDN1, RNASE1, RNASE2, RNASE3, RNASE4, RNASE6, RNASET2, RNPEP, ROBO1, ROR1, ROR2, RPE, RPIA, RRM2B, RSPO1, RSPO4, RTN4IP1, RTN4R, S100A12, S100A14, S100A16, S100A2, S100A4, S100A6, S100A7, S100A9, SAA1, SAA2, SAA4, SAR1A, SAT2, SBDS, SCARA5, SCARF1, SCGB3A1, SCIN, SCO2, SCUBE1, SECTM1, SELENOM, SELL, SELP, SELPLG, SEMA3E, SEMA4A, SEMA4D, SEMA5A, SEMA6A, SEMA7A, SERPINA1, SERPINA10, SERPINA11, SERPINA12, SERPINA3, SERPINA4, SERPINA5, SERPINA9, SERPINB13, SERPINB8, SERPIND1, SERPINE1, SERPINE2, SERPINF1, SERPINF2, SERPING1, SEZ6L, SFRP1, SFRP4, SFTPD, SH3BGRL2, SH3BGRL3, SH3BP2, SH3GLB2, SHANK3, SHBG, SHC1, SIGLEC12, SIGLEC14, SIGLEC15, SIGLEC5, SIGLEC6, SIGLEC7, SIGLEC9, SIRPA, SIRPB1, SLAMF1, SLAMF6, SLAMF7, SLIT2, SLITRK1, SLITRK3, SLITRK5, SLITRK6, SMAP1, SMOC1, SMOC2, SMPD1, SMPDL3A, SNTB1, SNUPN, SNX1, SNX8, SORD, SPARC, SPARCL1, SPATA20, SPINK2, SPINK4, SPINK5, SPINK6, SPINK7, SPINT1, SPINT2, SPOCK2, SPON1, SPON2, SPP1, SRA1, SRI, ST13, ST3GAL1, ST3GAL6, ST6GALNAC6, ST8SIA6, STAMBP, STARD5, STC1, STIM1, STX7, STX8, SUGT1, SULT1A3, SUMO3, SVEP1, SWAP70, SYK, TAC1, TAFA5, TAGLN2, TALDO1, TAPBP, TAPBPL, TARS1, TAX1BP3, TBCB, TBL2, TCL1A, TCN1, TCN2, TEK, TESC, TF, TFF1, TFF2, TFPI, TFPI2, TGFBI, TGFBR3, TGM4, THBS2, THBS3, THBS4, THG1L, THSD1, TIGIT, TIMP3, TIMP4, TINAGL1, TIRAP, TLL1, TLR1, TMEFF1, TMEM106B, TMEM132A, TMEM132B, TMEM132C, TMEM132D, TMEM190, TMPO, TNC, TNFAIP3, TNFAIP6, TNFAIP8, TNFRSF17, TNFRSF19, TNFRSF1A, TNFRSF1B, TNFRSF21, TNFSF12, TNFSF13B, TNFSF15, TNFSF8, TNR, TNXB, TOLLIP, TP53I3, TPI1, TPP1, TPSAB1, TPST1, TPST2, TPT1, TRABD2A, TREM1, TREM2, TREML2, TRIM3, TRIP10, TSG101, TSTD1, TWSG1, TXNDC12, TXNDC15, TXNDC5, TXNL4B, UBASH3B, UBE2F, UBE2K, UBLCP1, UCMA, UFC1, UGT1A1, UGT1A6, ULBP3, UNC45A, UNC5B, UNC5C, UNC5D, UROD, USP15, USP8, UST, VAT1, VAV1, VCAM1, VEGFA, VEGFC, VIT, VNN2, VOPP1, VPS26A, VPS4A, VSIR, VTA1, VTI1B, VWA1, VWA2, VWC2, WFDC1, WFDC2, WFDC5, WFIKKN1, WFIKKN2, WIF1, XCL2, XPNPEP1, XRCC4, XXYLT1, YWHAB, YWHAG, YWHAH, ZFAND1, ZYX
Column: iovs-67-2-21_s002.xlsx-Sheet21-Unnamed_1; iovs-67-2-21_s002.xlsx-Sheet26-Unnamed_1; iovs-67-2-21_s002.xlsx-Sheet31-Unnamed_1; iovs-67-2-21_s002.xlsx-Sheet36-Unnamed_1

Genes (545): A4GALT, ABO, ACAN, ACE, ACP1, ACP5, ACP6, ACYP2, ADA2, ADAM23, ADAMTS13, ADAMTS5, ADH1A, ADH6, ADIPOQ, AFM, AGRP, AGT, AIF1, AIF1L, AKR1A1, AKR1B1, AKR7A2, AKR7A3, ALAD, ALCAM, ALPG, ALPP, AMY1A, AMY2A, AMY2B, ANG, ANTXR2, ANXA11, AOC1, APCS, APOE, APOH, APOM, APRT, ARF4, ARL3, ARSB, ART4, ASAH2, ASPN, ATF6B, ATRN, B3GNT2, B3GNT8, B4GALT2, B4GALT6, BCAM, BCHE, BDH2, BMPER, BPI, BPNT2, BST1, BTD, BTN3A3, C1QC, C1QTNF9, C2, C4BPA, C6, C7, CA1, CA10, CA6, CAPG, CAPN2, CASP3, CAT, CBLN1, CBLN4, CCDC134, CCL14, CCL15, CCL16, CCL18, CCL23, CCL25, CCL3, CCL3L1, CCL8, CD109, CD14, CD177, CD200R1, CD209, CD300A, CD300C, CD33, CD55, CD5L, CDCP1, CDH17, CDNF, CDON, CES1, CFB, CFH, CFHR1, CFHR4, CFHR5, CHI3L1, CHIT1, CHL1, CHRDL2, CHST9, CLEC12A, CLEC1B, CLEC3B, CLIC4, CLIC5, CLN5, CLPS, CLSTN1, CNDP1, CNRIP1, CNTFR, CNTN1, CNTN2, CNTN4, COCH, COL10A1, COL11A2, COL15A1, COL18A1, COL6A2, CPA4, CPB1, CPM, CPN2, CPNE1, CPQ, CPXM1, CR1, CR2, CRELD1, CRHBP, CRIPTO, CRISP2, CRKL, CRTAC1, CRTAM, CRYZ, CSF1R, CTRB2, CTSB, CTSH, CTSS, CXCL1, CXCL12, CXCL6, DARS2, DBI, DLK2, DOK2, DPEP2, DPT, DSC2, DSG2, DTD1, DTD2, DTYMK, DUSP28, EDAR, EFEMP1, EFNB2, EGF, EGFR, ELANE, EMILIN3, ENGASE, ENPEP, ENPP5, ENTPD5, EPB41, EPHA4, EPHA5, EPHB1, EPHB2, ERAP1, ERAP2, ESD, F11, F13B, F2, F5, F7, FABP2, FAH, FAM151A, FAM20A, FAM3B, FAS, FCER2, FCGR3A, FCGR3B, FCN1, FCN2, FCRL3, FCRL4, FETUB, FGFBP3, FGFR1, FGL1, FKBP1B, FKBP4, FKBP7, FLRT2, FLRT3, FOLR3, FRZB, FUT3, FUT5, FUT8, GAA, GALNT16, GBP1, GDF15, GFRA2, GFRAL, GGH, GKN2, GLIPR2, GLRX2, GLTPD2, GM2A, GMPR, GNLY, GOLM1, GP6, GPC5, GPNMB, GRAMD1C, GREM1, GRHPR, GSN, GSTM1, GSTM4, GSTO1, GSTP1, GSTZ1, GXYLT1, HAGH, HAVCR1, HAVCR2, HDGF, HDHD2, HEBP1, HEXB, HGFAC, HLA-DQA2, HP, HPGDS, HRG, HSPB1, ICAM1, ICAM5, IDI2, IDUA, IFNLR1, IGDCC4, IGF2R, IGFBP3, IGFLR1, IGLL1, IL10RB, IL15RA, IL16, IL17RA, IL18R1, IL1RAP, IL1RN, IL22RA2, IL27RA, IL33R, IL5RA, IL6R, IL6ST, INHBC, INPP5B, IRF3, ITIH2, ITIH3, ITIH5, ITPA, JAG1, KDR, KIAA1549L, KIR2DL3, KIR2DL4, KL, KLB, KLK14, KNG1, KYNU, LAMC2, LBP, LCT, LECT2, LEPR, LGALS3, LGALS4, LGMN, LGR5, LILRA4, LILRB1, LILRB3, LILRB5, LIPN, LRIG1, LRIG3, LRP11, LRP8, LRRC15, LUM, LY9, LYVE1, MAN1A2, MANBA, MANEA, MANSC4, MAPRE1, MATN2, MATN4, MDGA1, MDGA2, MFAP4, MFGE8, MICA, MICB, MMAB, MMP10, MMP12, MMP7, MRC1, MRC2, MSMB, MSR1, MST1, MTHFS, NAAA, NAGK, NAGLU, NAGPA, NANS, NBL1, NCAM1, NCF1, NCK2, NCR1, NCR3, NDST1, NEGR1, NELL1, NFASC, NME2, NME4, NMT2, NPTX1, NPTXR, NPW, NQO1, NQO2, NRP1, NRP2, NT5C2, NTF3, NTN1, NTN4, NTRK3, NUDT2, NUDT9, OLFM1, OPRPN, OVCA2, OXT, PAM, PARK7, PCDH9, PCOLCE2, PCSK7, PCYOX1, PDCD1LG2, PDCD5, PDCD6, PDCD6IP, PDE5A, PDGFD, PDGFRB, PDIA5, PDXK, PEAR1, PENK, PGLS, PGM1, PGP, PKDCC, PLA2G2A, PLAUR, PLG, PLTP, PLXNA4, PLXNB2, PLXND1, PNLIPRP2, PNP, POFUT3, POGLUT1, POGLUT3, PPID, PREP, PROS1, PRSS2, PSAPL1, PSG5, PSG7, PSG9, PSMB4, PTGFRN, PTGR1, PTPRU, QDPR, QPCT, RARRES1, RBP7, REG1A, REG1B, REG3A, REG3G, RETN, REXO2, RGMA, RNASE3, RNASE4, RNASET2, RNPEP, ROBO1, ROR1, RSPO1, S100A12, S100A16, S100A6, SAA1, SAA2, SAA4, SCUBE1, SELL, SEMA3E, SEMA4D, SEMA5A, SEMA6A, SERPINA1, SERPINA10, SERPINA11, SERPINA12, SERPINA3, SERPINA4, SERPINA9, SERPINB8, SERPINE2, SERPING1, SEZ6L, SFTPD, SIGLEC12, SIGLEC14, SIGLEC5, SIGLEC9, SIRPA, SIRPB1, SLAMF7, SLITRK3, SMAP1, SMOC1, SMOC2, SMPD1, SNUPN, SPARC, SPARCL1, SPATA20, SPINK4, SPINK6, SPINT2, SPON2, ST3GAL6, ST8SIA6, STARD5, SUMO3, SVEP1, TAC1, TAPBPL, TARS1, TBCB, TCN1, TCN2, TFF1, TGFBI, TGFBR3, THBS2, THBS4, THG1L, THSD1, TIMP3, TIMP4, TIRAP, TLR1, TMEM132A, TMEM132B, TMEM132C, TMEM132D, TMEM190, TNC, TNFRSF1B, TNXB, TOLLIP, TP53I3, TPSAB1, TPST1, TPST2, TREM1, TRIP10, TSTD1, TXNDC5, UCMA, UGT1A1, UNC5B, UNC5C, UNC5D, UROD, USP15, VAV1, VEGFC, VIT, VNN2, VSIR, VTA1, VWA1, VWA2, VWC2, WFDC1, YWHAB
Column: iovs-67-2-21_s002.xlsx-Sheet21-Unnamed_13; iovs-67-2-21_s002.xlsx-Sheet21-Unnamed_19; iovs-67-2-21_s002.xlsx-Sheet26-Unnamed_13; iovs-67-2-21_s002.xlsx-Sheet26-Unnamed_19; iovs-67-2-21_s002.xlsx-Sheet31-Unnamed_13; and 3 more

Paper: PMC12889185 (part 1 of 4)
